Paper: PMC11772589 (part 2 of 2)
Gene lists read by software from the paper's tables and supplementary files (Rummagene). Names were converted to human gene symbols, whatever the organism studied; row order is not kept.

Column: 41467_2025_55900_MOESM10_ESM.xlsx-B_Contact_eQTL_summary_statis-Gene
Genes (989): EZR, SCLY, NOPCHAP1, TNFRSF21, PTOV1, GINS3, CCND2, AP4E1, INF2, PIK3CB, CLEC10A, DGUOK, MIX23, NICN1, GPRC5C, SAYSD1, GLCE, P2RX7, ASGR2, ANKRD16, KLHL8, ERCC2, C1orf115, APOL2, PAPLN, PDE7A, SLC45A4, ABCC4, CALML4, FAAP20, RFC3, CHST13, FLOT1, FPR3, FBXL5, CDK13, ZNF586, MCUR1, TMEM70, TIRAP, NFXL1, SEL1L3, LMF2, RDH13, OGDH, MRFAP1L1, CCT6B, PNPO, NUAK2, ZDHHC17, ATL3, TRPC4AP, SNAP29, CYP2S1, CCNYL1, SEMA4A, TFPT, ZDHHC14, NTSR1, PAOX, CITED4, SLC25A37, OPTN, TBC1D7, SRPK1, SLC2A5, PANK2, SNTB2, RNF5, RPS6KA4, ERP27, MSH6, CDKN2AIP, F11R, CLEC4G, SAMD4A, THEMIS2, SRC, RNGTT, PLBD2, ST8SIA4, ADSS2, ZNF593, PKP4, RNASE6, RSL24D1, TMEM177, CBX3, NUDT16, HEXB, CMTM7, MTRF1L, NME7, GPAT3, FGD6, XKR8, PEDS1-UBE2V1, FUCA2, PTPRE, ZG16B, DPEP3, ST6GAL1, SSBP1, AMFR, RPL13A, ST6GALNAC3, ATP6V1B2, CHCHD5, RAP2A, TUBA1A, TBCE, SGK1, NAGK, PDE8B, GIMAP6, DTNBP1, TMED3, MGAT4A, GGPS1, TNFAIP8, RAC1, SYNGR1, DENND4C, NAAA, CTBS, SRPRB, ARK2N, IPCEF1, TRIP6, CLEC4D, ING1, TLR5, ARL5A, SLC35F2, IER3, PAPSS1, CMKLR1, MYOF, MAF, ARHGAP15, LEPR, LAMP1, LTN1, FBXO4, WIPI2, CCL2, TM6SF1, DHRS7, RFLNB, IGFBP7, ADAP1, ITPR3, ACTR2, ZNF331, CPD, SUMF1, SEPHS1, SZRD1, PEA15, EML4, WWP2, PRKD2, SIGMAR1, VPS26B, SLC66A2, SLC36A1, C9orf72, CD79B, PARP10, MTAP, PAFAH1B1, MANBAL, CAMK2G, ZZEF1, FCER2, CHLSN, LTB4R, ZSCAN18, NFKBIZ, MRPS35, UBXN11, GORAB, TLE5, ARMC7, LXN, CAMKMT, HDHD5, ADGRA2, ATP1B1, DRAM2, CNST, FERRY3, ATOH8, PHF11, URGCP, RIN3, RNASE2, REEP5, ZNF626, ADCK1, TSHZ3, HNRNPH1, TCFL5, IL1RN, YY1AP1, ABHD2, ATP5PO, FRAT1, DENND1A, GLRX, LASP1, TAPBP, UPF3A, ERCC8, CSGALNACT1, GEMIN4, LRPAP1, FLVCR2, HIP1, DUT, TMEM176B, KL, UQCRQ, PSTPIP1, UBR3, MTRR, CHRNA2, VWA5A, EID2, PCGF6, RERE, PTER, STOML1, SHKBP1, SLC10A7, VAPA, FAM162A, GPR160, TPK1, ADM, CDCA7, CBX5, MED22, VEGFA, ID2, SWAP70, CLIP4, PLBD1, SERPINB1, CAPNS1, MR1, SPI1, NGLY1, ARL14EP, CAVIN3, GOLGA8A, BCAT2, FCGR2A, CETP, CAST, MTPN, MLLT10, RUNX3, TMTC1, SGCB, CTSS, APOBR, SLC22A15, NDUFC1, CHST2, EAF2, NPHP3, CASP1, TOM1L2, FXYD5, DPY30, FKBP1A, NR2F6, TCP11L2, SLC20A1, HIBADH, LILRB1, CC2D1B, ACP3, SIPA1L2, SLC2A9, LPIN1, TP53I3, MICU1, THYN1, CTSC, QKI, IFNGR1, COQ2, NRP1, LRIG1, SRGAP3, ST6GALNAC2, SERPINB8, SH3BP1, DAGLA, HSD3B7, COG2, ELOVL5, CD209, SPNS1, LBHD1, ELMO1, PCCB, HDDC2, TGFBRAP1, UPK3A, OSBPL2, PCNX4, CD9, ALCAM, LRRCC1, COA1, PTGER4, MAP4K4, FIBP, SLC12A9, TSPAN9, CEBPB, DRAP1, ZKSCAN3, IRAG1, DGCR8, DAP, NIT2, SLC29A3, LTA4H, ENTPD1, GTF2H1, OLFM1, DCUN1D3, TNPO3, DTD1, USP39, ABR, MAP3K20, C6orf120, ELAC1, FAM185A, ZNF480, GFPT1, RIOK2, LRRK2, IFT38, P2RY2, TRAPPC9, IDUA, PTK2, ARPIN, ZSCAN2, ARHGEF3, TFDP1, ATP9B, CDC42BPB, HES4, EXOSC9, IAH1, RPS6KA2, EXOSC3, ADCY9, CTSB, DNAAF11, LRPPRC, RALBP1, LYPLAL1, FGGY, RXYLT1, ATP5IF1, NRG1, FCHO2, LARP4B, PIGX, SDCCAG8, PAM, ANXA1, FUCA1, DDX18, ADAMTSL4, PADI4, CAPZB, CSRP1, MPST, KCNK13, EBAG9, NCOR1, MLEC, CD1C, CDC23, TSEN2, HM13, MPC1, EHD4, FAM110B, CD1B, MADD, ETV6, MCTP1, KCNMA1, DDAH2, NAP1L4, IRAG2, ASCC2, SSBP3, PRMT6, RUSC2, UTP25, CSE1L, CAPG, INTS8, ISCA2, CHMP6, FCN1, SLC67A1, MEGF9, PLXNA1, FSTL3, COG6, VPS41, CERKL, SMARCAD1, DCXR, MCUB, SCARB1, CHD7, RNASE3, MAP6D1, COPG1, RBM23, FCRLB, PLEKHF2, WRNIP1, C16orf86, FMO4, NFATC2IP, ZCRB1, SSR1, DEF8, PSMB3, POC1B, NKG7, GIMAP5, CELF2, VAMP8, SOX15, PIGF, RAB24, PSMD3, PHYH, HPSE, TCIRG1, MFGE8, GYPC, IRF2BP2, FLNB, RNF144B, OSCAR, PRMT2, CEP85L, NFE2L3, CFAP119, DHRS4, IMMP2L, PIGK, CDC123, LHFPL6, NIBAN1, AFF3, DNAJB1, OTOF, HSD17B11, VAV3, TOMM20, GOLM1, NRBP2, CDC26, HAUS4, RAB10, SLC25A26, TOP3B, PRDM4, TST, KCTD15, SHLD1, NUDT5, MPZL1, TRIP11, PLOD1, SYK, OSTF1, HNMT, ZFP91, TIAM1, GPAM, SH3RF1, NEK1, APBB3, SELENOW, GNG7, STK32B, BMP2K, GRB2, MAT2A, L3MBTL3, SLC25A19, ALPK1, RNF8, PNP, CLDN23, CSTA, AIMP2, ZNF641, SEC23B, AK3, MAPK9, SHROOM1, TMEM192, BARD1, TMED10, CGAS, GASK1B, CAMK2D, AXIN1, GCN1, LITAF, SMYD4, MCEE, HBEGF, AASDHPPT, DUSP5, PWP1, NFATC1, HMOX1, CDKAL1, CPVL, CD68, VAMP1, PHF1, SPATA13, FBXW2, MS4A6A, NLRC5, HECA, SH3PXD2A, NSL1, APMAP, CYP1B1, FADS1, EIF4E2, ACVR1B, NET1, WWOX, MAP7, USP15, EFTUD2, CDV3, PELI1, RAD50, ETFDH, ISOC1, SLC2A14, MAPKAP1, CD48, BCCIP, LNPK, OPA3, ADO, TMEM71, EXT1, DPYD, LPAR1, TM9SF1, DOP1B, RASD1, RASSF4, ACKR3, KIF13B, TSPAN31, NDRG1, FLCN, PHTF1, GDI2, STX8, ARHGEF10, RC3H2, CCT2, SIGLEC7, PAG1, SERPINB2, SNRPN, CYP4F22, YIF1B, RAB38, PRICKLE1, CCDC28A, SPSB1, GSTM4, PRRC1, BCL2L11, ITPR2, CEP19, DENND3, RYK, ECI2, RPL17, PID1, C1QB, CHCHD3, SFMBT1, GLB1, CEPT1, SETMAR, YWHAG, TMEM51, EIF2B5, SLC25A29, GOT2, SLC49A3, ASCL2, LPL, LCP1, SSR3, RPS26, NOXA1, ZNF547, RRP7A, RNF40, NFU1, BET1L, EEF2KMT, SRP19, MAVS, TMEM127, RASSF7, YWHAQ, ATRN, SMYD3, GPR183, EPC1, WDSUB1, CLTB, SLC2A3, DAB2, LSM6, ARL2BP, ATP13A2, SEMA4D, ASGR1, MSI2, EIF3K, TRIM8, FARSA, AK2, RINL, CEP152, MSR1, IRAK2, PPP2R5A, ABAT, DUSP28, PEMT, MAPK3, B3GLCT, YIPF1, ARL6IP5, MTIF3, SUCLG2, NUDT2, AP3S2, DDX17, PGPEP1, SFT2D1, ARHGAP24, BRI3BP, SULF2, THBS1, ZNF518B, TMEM230, ECHDC1, ADGRE2, MGLL, LMAN1, NME1-NME2, RPF2, KANK1, MYBPH, GAA, PLGRKT, RNF14, GCH1, MARCKS, DCP2, IFITM3, TMEM109, EIF4E3, CPAMD8, THOP1, CCR2, REXO4, BAMBI, ABCF1, SULT1A1, FTH1, PSMD9, B3GNT5, MAP3K8, LAMTOR5, BRPF3, GIMAP7, VMO1, APCDD1, RMND5A, GNLY, MIF, ZMYND8, FAM50B, GRAMD4, FBH1, RCSD1, NUMB, SQOR, CDK5RAP3, FBXO33, BCKDHB, E2F6, ASNS, DNAJA4, ACOT11, RBM47, VNN1, POLR3K, GNA13, BAIAP2, MRM3, IL10RB, SH3BGRL3, CD1E, NCAPG2, CHRAC1, CLIC4, ATP2A3, MYOM1, TOB1, CYB5R3, FZD1, KLF11, TSEN54, SFTPD, AHR, PCED1B, SLC2A8, ANKDD1A, RAB11FIP4, TPP2, UVRAG, NDUFB5, LHPP, SLC35E3, ZNF613, FIG4, SKIC2, E2F3, CARD8, P2RX4, EXT2, HSH2D, PPARG, PSEN1, WDR45B, CNRIP1, AP1G1, ABCB9, SERPINB10, ACO1, NR1D2, CLEC7A, HSBP1, ARPC5L, GTF2B, UBE2Z, CYFIP2, FAN1, CD82, TRAPPC5, NINJ2, HLA-DOB, CPNE3, ASB1, SIN3B, RAB21, COG4, LAMTOR1, BBS2, TSEN15, PIAS4, SLC47A1, ACTA2, WHAMM, PIGN, SLC6A12, CPQ, KDM1A, TMEM150A, IFITM2, MAPK14, CLK4, CORO2A, RILPL2, ZNF503, PIGC, CALCRL, NAPSA, BIN1, TYMP, BBS12, TSPAN4, YBX3, TBXAS1, ALDH1A1, GLMP, DPAGT1, ANXA11, HOXB2, DCAF12, MEF2C, CALCOCO2, MRPL55, MPP7, OVGP1, KCNMB1, TMEM176A, NIPAL3, LST1, ZNF493, SNX21, FDFT1, TBC1D4, TMEM158, SP100, ANGEL2, USF1, RAB18, SLC4A7, INVS, MCOLN2, RBM33, ASPHD2, ZNF431, LSMEM1, PRIM1, GSTM1, ARHGAP22, MOB3A, RAB5IF, SLC75A1, CENPK, SVIL, TMX1, ARSB, DUSP18, DUSP10, PCNT, FCER1G, POLR2D, SDF4, THEM6, SESN3, VRK2, DHRS12, SLC1A5, ANPEP, SLC38A10, SEC16A, ARFIP1, GBA1, CYB5R2, PPP2R2D, ARHGAP32, AIP, WFS1, ERC1, ETFB, WDFY2, YWHAH, MDFIC, MTSS1, NAPRT, PDHX, TRAF3IP3, CDCA7L, MAGEF1, BRD7, CD86, CACNA2D3, EXOC4, DAPK1, YBEY, UBA52, TRIM24, TMEM144, CRIPT, GBE1, BTBD1, CITED2, ANGEL1, VSTM1, FEM1C, SMIM14, TMEM121B, AGPAT5, ATP2C1, C21orf91, FSCN1, DPH2, EIF2B1, COLEC12, LAMB2, RETREG1, ABCF2, SUSD1, PCK2, PPA1, CD81, CRAT, GSK3B, HSPA1B, ARRDC5, GALC, REEP3, ZDHHC7, PEX7, VGLL4, PLAAT3, MMP9, SLC1A4, ZYG11B, PMP22, DDR1, ATP6V1E1, GABARAPL1, MGMT, ARL1, SRGN, KNTC1, ADAT1, CELA1, NIPSNAP2, NR2C1, GBP5, NCAPD3, ME1, VCL, RCAN3, BST1, GADD45G, CLEC1A, SYNJ2, IQCB1, SFT2D3, EDEM2, VPS37C, MTMR11, CAMK1D, PAQR8, ALOX5, TPM1, SEMA3C, MLKL, NDEL1, PIGZ, UGP2, PTK2B, BCAT1, ZNF362, STEAP3, ITGB5, THADA, LIAT1, VIM, MCOLN1, CTNS, OAT, SARM1, ACCS, DHX38

Column: 41467_2025_55900_MOESM12_ESM.xlsx-All_BaseQTL_RNA_results-Ensembl_Gene_ID
Genes (909): GRB2, REXO4, BCL2L11, SYK, PTK2B, AGA, DENND3, NUCB2, NGLY1, MAP3K8, TFPT, PPP2R2D, AP1G1, ARHGAP24, TMEM70, MAT2A, HIP1, HM13, EAF2, CACNA2D3, PCCB, PPA1, ZNF641, UGP2, CEPT1, ZNF256, CAST, TRAPPC9, NCAPD3, SPATA13, CDKAL1, PIGX, DHRS7, MANBAL, HNMT, CYP4F22, FBH1, CRAT, RAB24, SLC22A4, GLRX, ASB1, SLC2A9, CREBRF, SARM1, STX8, MTSS1, SULT1A2, ZFP91, TRPC4AP, STK4, SLC25A26, SQOR, GTF2H1, FSTL3, CSTA, ZNF586, EID2, SIGMAR1, ZNF431, ZDHHC17, CDA, STOML1, ACO1, SERPINB10, SLC4A7, VCL, CTSS, NKAPD1, MPP7, OPA3, CNTRL, CDK5RAP3, BAIAP2, SRC, ANXA11, TRIP6, ZNF503, MCL1, GLB1, THEM6, NFE2L3, OSTF1, AOAH, UVSSA, DUSP10, CYB5R2, HOXA9, PAG1, PEX6, EXT2, ANKDD1A, ARL6IP5, GLMP, FLNB, PPFIBP2, LAMTOR1, ABR, BBS12, CEBPZ, TRIP11, PANK2, DUSP28, TUBA1A, RRAGD, ANXA2R, FKBP1A, NIPSNAP2, PIGM, TOB1, RPS6KA2, ALDH1A1, CMTM7, EHD4, APOL2, CRIPT, CHD7, FARSA, MCUB, F11R, HPSE, CAMK1D, LCP1, MAVS, YBEY, LAMB2, SOX15, ASPHD2, KLHL8, GIMAP7, SUMF1, DDOST, PTPRE, THYN1, NIBAN1, VASH1, TSHZ3, LRPAP1, TMEM121B, SEC16A, CBX3, TYMP, NOPCHAP1, MCOLN2, FLCN, NR2C1, ATP5PO, RAB10, RIOK2, ERCC2, MSI2, ECHDC1, NFKBIZ, GPRC5C, RUSC2, LMAN1, PDPR, TPM1, LTN1, HDHD5, EBAG9, GIMAP6, VGLL4, FAM120A, ATP5IF1, ATL3, BCL2L13, FDFT1, CDC42BPB, RCBTB1, CYP1B1, QRICH1, RASSF7, BET1L, TCP11L2, LILRB1, KYAT1, KIF13B, RASSF4, SERINC2, WRNIP1, GGPS1, PIGK, MRPL55, TMEM71, HNRNPH1, CDCA7L, IFNGR1, AK2, DPEP3, CD79B, ZNF547, LAMP1, THADA, RAB5IF, ALCAM, GSTM1, CELA1, ABCB9, SMYD3, ZZEF1, CD68, PAPLN, LRPPRC, ADSS2, ING1, RILPL2, POC1B, DGUOK, ENTPD1, CHRNA2, ACTR2, ARPC5L, ARL2BP, IAH1, TATDN3, PAOX, CLEC7A, SLC22A5, USF1, USP39, TSEN2, WWP2, YWHAE, ATRN, GYPC, RAC1, LEPR, ALPK1, VMO1, RPL17, VAMP1, PNP, DEF8, CHRAC1, TRIM37, SIPA1L2, WDR45B, COPG1, VIM, IL1RN, CALHM2, ITPR2, CDC26, TMED5, ZNF589, GNA13, LRIG1, CTNS, EIF4E3, FAAP20, EXOC4, DPH2, SHROOM1, MTARC1, CSE1L, WDFY2, SMIM14, CGAS, MCUR1, SLC75A1, LRRK2, BMP2K, ZNF613, OSBPL8, TMEM144, AXIN1, C6orf120, C16orf86, LTB4R, PSEN1, TM9SF1, SLC22A15, ARL5A, CLEC10A, PTK2, GEMIN4, CHCHD5, HSBP1, CDK13, TMEM158, GADD45G, SUPV3L1, SFTPD, BARD1, PIK3CB, RNASE6, NPHP3, SZRD1, RCSD1, ERCC8, SELENOW, LPL, FRAT1, SERPINB1, CAPNS1, DDX17, ARMC7, MAPRE1, MYOF, ARL14EP, CD86, GLCE, DBNL, SGK1, SLC25A19, NLRC5, TCFL5, ITGAM, FLVCR2, RPS6KA4, TFDP1, NRP1, NAGK, TSPAN31, ITPR3, MRPS35, GABARAPL1, BRPF3, SH3PXD2A, SSR3, MGMT, ANGEL2, DOP1B, MPC1, UPF3A, BRI3BP, MLKL, SERPINB2, CCR2, GOLM1, RUNX3, TNFAIP8, DTD2, APMAP, MTIF3, EFTUD2, RALBP1, PID1, WHAMM, CD48, PTOV1, PFKFB2, SLC66A2, ZCRB1, CCL2, GNAI3, PEBP1, SGF29, RAB21, ZMYND8, RAB18, ECI2, MPHOSPH6, FTH1, MRFAP1L1, CASP1, HOXB2, UBR3, ARHGAP22, TSEN54, PIGC, TBC1D4, CSGALNACT1, ADAP1, FCGR2A, ATP1B1, PIGF, GRAMD4, THEMIS2, NSL1, DTNBP1, NUMB, CELF2, PISD, FSCN1, PWP1, YIPF1, DCP2, ZNF331, NRBP2, RNASE3, SULT1A1, IRAK2, APOBR, SLC29A3, ST6GALNAC2, SHLD1, IRAG1, EXOSC9, ZNF362, ADAMTSL4, KCTD15, SDCCAG8, OLFM1, DHX38, ADAT1, ACKR3, PAFAH1B1, SEC23B, PPP4R1, P2RX4, ARSB, FERRY3, EDEM2, RYK, CYB5R3, CD44, TST, STEAP3, AIP, TNFRSF21, CCT2, ASCC2, MAF, GORAB, GBE1, GPR183, ADM, SLC49A3, SEMA4A, CNST, BRD7, STK32B, GPR160, OSBPL1A, ADCY9, SEMA3C, SH3RF1, ZDHHC14, GASK1B, CTSC, FEM1C, TRAF3IP3, SESN3, CSRP1, CBX5, SPIRE1, ISCA2, MEF2C, GCN1, ZYG11B, SULF2, MSR1, SFT2D1, EIF2B5, EXT1, POLR2D, TIRAP, OSBPL2, FAM162A, CAPG, ACP3, P2RX7, SLC25A37, ATOH8, PLGRKT, EZR, CALCOCO2, CAVIN3, PARP10, GOT2, PAM, MTRR, ZC3H14, ST6GALNAC3, ZKSCAN3, OTOF, CYP51A1, TNPO3, PIAS1, FCER1G, CD300C, MAPK14, NDEL1, VSTM1, HIBADH, PLBD1, CITED4, RFLNB, VRK2, TMEM192, CEBPB, BID, CCDC28A, PRDM4, PIGN, APP, CALML4, ACTA2, SH3BP1, GAA, RAB11FIP4, BBS2, FDX1, RBM33, RPS26, MS4A6A, SEL1L3, MCOLN1, UBA52, CDKN2AIP, DUSP18, SLC66A3, BCAT1, ZDHHC7, COG6, EIF2B2, CPVL, THBS1, SNX21, DENND4C, EIF2B1, RAB38, PNPO, VAV3, VPS37C, ACAD8, CPNE3, DHX8, DAB2, MED22, EML4, RBM47, FCRLB, CHMP6, SMARCAD1, ARK2N, WIPI2, VNN1, PRKD2, MAPKAP1, MAGEF1, FAN1, KCNK13, NAPRT, CLIC4, GNPDA1, CAMK2G, PADI4, NDUFS4, MR1, TCIRG1, DHRS4, TRPM4, RBM23, ST6GAL1, AP3S2, SAMD4A, WBP1L, SHKBP1, FKBP11, GNG7, NUAK2, SCARB1, DRAM2, LBHD1, NR2F6, VPS26B, C1QB, SEMA4D, PELI1, PCNT, ATP2A3, URGCP, SLC67A1, RERE, TMTC1, UQCRQ, BST1, VPS41, ARHGAP32, LHPP, LPIN1, ADGRE2, LASP1, INSIG1, ACVR1B, RFC3, ANGEL1, FIG4, MAPK9, SRP9, INPP5E, MRM3, SUCLG2, TPK1, GSK3B, GNLY, MMP9, CARD8, RBBP9, CHLSN, LTA4H, IRAG2, YY1AP1, SWAP70, B3GNT5, TLR5, COG2, ANXA1, SMU1, SLC45A4, CD46, PHF11, CMKLR1, MEGF9, OGFOD1, COQ2, SSR1, ALOX5, IL1R2, DGCR8, PDE7A, SLC2A8, MYBPH, FLYWCH2, SLC20A1, INTS8, RAP2A, NFXL1, YIF1B, MIF, PGA4, DAPK1, ATP9B, SLC35E3, SLC38A10, CYFIP2, CAPZB, YWHAG, CPQ, SLC1A5, TP53I3, RC3H2, EIF4E2, DHRS12, CTSB, MTAP, PEMT, ASCL2, FUCA1, ATP6V1B2, FBXO33, VEGFA, ABCF2, RNGTT, PHYH, AIMP2, SRPK1, SNTB2, PRKD3, GOLGA8A, ABHD2, ST8SIA4, SRGN, TMX1, MBOAT7, DNAAF11, HAUS4, NDUFC1, KDM1A, SRP19, IQCB1, ARFIP1, NFATC1, PTGER4, NDRG1, MS4A4A, HSD17B11, FGD6, AMFR, PRMT2, ATE1, PPP2R5A, PMP22, ADGRA2, ZNF518B, FZD1, ELOVL5, TPP2, DPYD, PRRC1, GPER1, DOCK2, RPS16, SRPRB, TMEM176A, TMEM150A, HSD17B4, TM6SF1, TMEM230, SLC36A1, ANPEP, UPK3A, MCEE, LITAF, SUSD1, FADS1, ZSCAN18, ACCS, CHST13, APBB3, SUOX, IDUA, RNF144B, HGF, TMED3, MDFIC, PSTPIP1, OAT, ASGR1, MAP4K4, IPCEF1, MTPN, MICU1, LPAR1, SIN3B, KLF11, NRG1, PCNX4, NFU1, TOM1L2, UTP25, PCK2, HECA, ARHGEF3, EPC1, ISOC1, AP4E1, CAMK2D, NCOR1, OGG1, DCUN1D3, RNASE2, SP100, LARP4B, OSCAR, NFATC2IP, CD9, SLC2A14, NTSR1, USP15, PKP4, DUSP5, ERC1, RETREG1, SMYD4, P2RY2, MAP3K20, TSPAN4, NIT2, GPAT3, RPL13A, RIN3, PLEKHF2, SIGLEC7, VAMP8, SCLY, ATP13A2, YWHAH, WDSUB1, CDC123, QKI, DENND1A, RASD1, SLC39A11, CLK4, SLC12A9, CD1C, TMEM176B, E2F6, CD82, UBXN11, TMED10, DNAJA4, ATP8B4, FBXW2, NINJ2, CD81, MLEC, BTG2, TMEM127, MADD, CAMKMT, RINL, ACSL3, DAGLA, IL10RB, REEP5, EXOSC3, REEP3, NR1D2, RXYLT1, GCH1, CCND2, ARPIN, YBX3, PLOD1, VWA5A, MPZL1, DCXR, COA1, CTBS, PTER, IRF2BP2, ATP6V1E1, ARRDC5, FCHO2, GIMAP5, DTD1, PGPEP1, GATAD2B, RMND5A, DDX18, OPTN, ETFDH, PNPLA2, AHR, CHST2, DRAP1, DPAGT1, CERKL, MSH6, RDH13, ELMO1, C9orf72, TRAPPC5, SLC6A12, L3MBTL3, HBEGF, DNAJB1, SERPINB8, BTBD1, DCAF12, MCTP1, C21orf91, TSEN15, ZSCAN2, FCER2, PAPSS1, PSMD3, CLIP4, LILRA5, FBXL5, DCLRE1B, ARHGAP15, FXYD5, TIAM1, PIAS4, CLTB, TMEM109, PDHX, DDT, BIN1, LMF2, TMEM51, PTPA, SNRPN, POGLUT1, NET1, IGFBP7, NAAA, ELAC1, LGALS1, INF2, COG4, RAB4A, PARL, SLC25A29, TGFBRAP1, VAPA, SLCO4C1, ADO, TOP3B, SVIL, ATP2C1, SUMF2, LAMTOR5, ASGR2, DAP, ABAT, CITED2, ADCK1, ETV6, FUCA2, SAYSD1, NUDT2, NKG7, MLLT10, PRAM1, WWOX, TOMM20, GFPT1, KCNMB1, NAPSA, UBE2Z, LSM6, CEP85L, SSBP3, NUDT5, MGLL, CLEC4D, SPI1, PSMD9, LNPK, GALC, AFF3, GDI2

Column: 41467_2025_55900_MOESM15_ESM.xlsx-A_Monocyte_TF_enrichment-TF
Genes (43): NFATC3, CDK8, ATF7, TCF7L2, ATF1, TCF12, JUNB, MEF2A, STAT3, CREBBP, NANOG, RUNX1, SKIL, ARID3A, JUND, RXRA, ZNF592, ELF4, PKNOX1, ELF1, CEBPD, NR2F1, FOSL2, GATA3, NR2F6, SRF, SPI1, NR2F2, JUN, BHLHE40, FOXM1, MYBL2, CEBPB, NFIC, TCF7, TEAD4, SREBF2, FOS, ZNF687, ZNF217, IKZF1, CREM, SOX6

Column: 41467_2025_55900_MOESM15_ESM.xlsx-B_All_cells_Remap_TF_enrichme-TF
Genes (11): JMJD1C, CEBPB, SKI, AR, KMT2B, STAT1, SREBF2, DAXX, EGR1, MYB, GATA2

Column: 41467_2025_55900_MOESM17_ESM.xlsx-A_GWAS_cQTL_intersection-ENSG_ID; 41467_2025_55900_MOESM17_ESM.xlsx-A_GWAS_cQTL_intersection-Gene
Genes (105): DTNBP1, CPAMD8, ADSS2, LITAF, FUCA1, ACTA2, C6orf120, LTB4R, IL1RN, SLC66A2, MAPK3, FRAT1, ANKRD16, SLC22A15, MYBPH, PAPLN, IFNGR1, KLF11, RFLNB, CBX3, GRB2, ISCA2, CSGALNACT1, EAF2, MCEE, DDR1, LPL, ATP6V1E1, SH3BP1, BST1, CHLSN, SLC25A29, CPD, SH3RF1, TRPC4AP, SIN3B, PTK2B, MRFAP1L1, VAV3, ANKDD1A, CAMKMT, TMEM230, CCND2, DTD1, BBS2, LILRB1, HBEGF, MLEC, PDE8B, SCARB1, SARM1, CITED4, ZNF503, IPCEF1, GBA1, SSR1, VIM, SLC25A37, ZDHHC17, ZNF431, ERCC8, NUMB, ABHD2, PSEN1, GNLY, SGK1, APMAP, HIP1, OSCAR, ZNF641, DRAM2, PPARG, NDRG1, NCOR1, ZNF493, MTRF1L, NAPRT, EID2, CHCHD5, IQCB1, SPSB1, SLC2A3, PCK2, GDI2, CTSS, RIMS3, TRAPPC5, NFE2L3, ZNF626, PAM, TYMP, CEPT1, COA1, TFPT, EXT2, LAMP1, PARP10, ATOH8, ITPR2, HSD3B7, PLOD1, SFMBT1, PIGX, PLEKHF2, FXYD5

Column: 41467_2025_55900_MOESM20_ESM.xlsx-Fig_3B-Gene
Genes (6): TFPT, SVIL, NFE2L3, THBS1, KCNK13, NAAA

Column: 41467_2025_55900_MOESM20_ESM.xlsx-Fig_6C-TF
Genes (14): TBP, NFIC, STAT3, MAX, BHLHE40, JUND, STAT5A, CEBPB, FOS, TCF12, IKZF1, SPI1, PBX3, MXI1

Column: 41467_2025_55900_MOESM20_ESM.xlsx-Suppl_Fig_4C-hgnc
Genes (543): PIGC, SFTPD, SLC4A7, OSBPL1A, CEPT1, MRM3, RINL, EXOC4, NUMB, MAPK9, LMAN1, DHX8, TPM1, VASH1, SH3PXD2A, PTER, RBBP9, CPNE3, NGLY1, EML4, PFKFB2, GPR160, VIM, TFPT, ELOVL5, LAMB2, ATP5PO, CRAT, SERPINB2, IL1R2, NFU1, CSE1L, LTB4R, DGCR8, CLEC7A, SERPINB8, EPC1, ST6GALNAC3, PARP10, MTIF3, CMKLR1, FRAT1, RAB21, TFDP1, SUMF1, PSEN1, GLCE, SLC39A11, PIGN, TATDN3, TRPC4AP, TMEM144, FSTL3, UVSSA, DDOST, ZKSCAN3, CD300C, FSCN1, LTN1, IGFBP7, MCUB, DENND3, CEBPZ, CCL2, NDUFC1, RPL17, INTS8, EXOSC9, C1QB, EZR, FARSA, ARHGAP24, ZNF503, ASGR2, YWHAE, CSTA, PTK2B, SNTB2, RNASE6, SPATA13, DCUN1D3, KDM1A, NPHP3, DAB2, THYN1, CLK4, TRIP6, PID1, MEGF9, TCP11L2, SGK1, DAP, MS4A6A, YBX3, BAIAP2, CTSC, SHLD1, PSTPIP1, TMEM109, GLB1, CMTM7, ATP5IF1, ADAMTSL4, UPF3A, EFTUD2, ABHD2, LTA4H, NTSR1, SHKBP1, MLEC, RFC3, BRPF3, ARL2BP, ZNF256, THEM6, ANKDD1A, TSEN15, IL10RB, PRDM4, DEF8, PANK2, PIGK, HGF, VWA5A, GEMIN4, ZNF589, SLC1A5, ARL6IP5, YY1AP1, CHRNA2, WDFY2, URGCP, QRICH1, APP, GPR183, RFLNB, NDUFS4, CD44, ACTA2, ZNF431, PAFAH1B1, BTBD1, LRRK2, ZSCAN18, RNGTT, RRAGD, YIF1B, ACAD8, GRAMD4, CYP4F22, LCP1, TMEM192, LSM6, SPI1, ZC3H14, VAMP1, ANPEP, TRPM4, FKBP11, SRC, SELENOW, BBS2, SMIM14, ANGEL2, RPS6KA2, ETFDH, TLR5, CDKAL1, TBC1D7, SSR3, MIF, DCAF12, RETREG1, E2F6, MEF2C, LRIG1, CBX3, ACSL3, SMARCAD1, ATP6V1B2, ZSCAN2, CHCHD5, ACVR1B, NOPCHAP1, DUSP10, CD79B, PARL, IFNGR1, BBS12, STK4, TMEM127, PTPRE, CALML4, NCOR1, NFXL1, FEM1C, RCSD1, RAC1, LNPK, COG2, RERE, TMED3, FTH1, SAMD4A, TPK1, L3MBTL3, GFPT1, SZRD1, IAH1, VMO1, ACKR3, ATP2C1, LGALS1, P2RY2, EXT1, ISOC1, ANXA2R, NINJ2, DRAP1, KCTD15, LAMTOR5, MS4A4A, DCXR, UGP2, PWP1, CERKL, CAST, TMEM71, TST, EIF4E3, TSPAN31, TSHZ3, CLIC4, SRP9, ENTPD1, WBP1L, EID2, DNAAF11, ZNF641, RNASE2, FADS1, PPP2R5A, SLC12A9, ING1, MAP4K4, FCHO2, NIBAN1, EIF4E2, SDCCAG8, MAGEF1, DDX17, COQ2, VSTM1, SLC20A1, TIAM1, SIGMAR1, APOL2, VPS37C, POGLUT1, MRPL55, MTSS1, SLC29A3, ZNF593, DNAJB1, THEMIS2, VEGFA, ATL3, TNFRSF21, CPQ, PRRC1, ZFP91, MBOAT7, CYP1B1, YWHAG, ADAP1, TMED10, IRAG1, HBEGF, AIMP2, CAMKMT, SLC75A1, FLVCR2, CDKN2AIP, YWHAH, ZMYND8, DPAGT1, CD68, PLEKHF2, NR2C1, LAMTOR1, HECA, NUDT5, AMFR, LPAR1, TMEM51, GCH1, PIGM, RASSF7, SERPINB10, NET1, CITED4, LILRA5, PNPO, ELAC1, FKBP1A, PPP4R1, NR1D2, NRBP2, RYK, SLC25A29, TCFL5, FBXW2, BARD1, NFKBIZ, MTAP, ECE2, CBX5, PHYH, VPS26B, ADCK1, PPFIBP2, CAPNS1, MCOLN2, MLLT10, CCT2, MED22, SUPV3L1, TMX1, ANGEL1, AFF3, FZD1, AK2, LARP4B, SLC67A1, SUSD1, ST6GALNAC2, CLTB, GNPDA1, HSBP1, MMP9, FCER1G, MCOLN1, OGG1, CDK13, RASD1, ATP6V1E1, CRIPT, SSBP3, GABARAPL1, C21orf91, RXYLT1, COA1, PDE7A, B3GNT5, CGAS, ERCC8, ITPR3, SUCLG2, CAMK2D, TOB1, CSRP1, OGFOD1, FBXL5, SRP19, CDA, CD81, SLC66A3, GASK1B, BCL2L11, VGLL4, ACCS, SIGLEC7, RAB10, UQCRQ, MGLL, PRAM1, TBC1D4, TUBA1A, ZDHHC7, OLFM1, SIN3B, CAPG, EXOSC3, USF1, ARHGAP15, SEMA4A, KLF11, ADCY9, SRGN, COPG1, PIAS1, SMYD4, AIP, TP53I3, ZNF613, GCN1, NUCB2, FAM162A, HIP1, C6orf120, LITAF, UBXN11, TOM1L2, NRROS, TMEM150A, EIF2B1, PDPR, PPP2R2D, ASGR1, NUDT2, RMND5A, ZDHHC14, C16orf86, PADI4, APOBR, FLYWCH2, DBNL, AGA, WDSUB1, ARHGAP32, BMP2K, ZYG11B, MAPRE1, PTOV1, ABCF2, DAPK1, DGUOK, CCND2, CHLSN, GIMAP6, AHR, ACTR2, GSK3B, DTD2, MSR1, RBM33, AXIN1, FCGR2A, MICU1, ARK2N, DUSP18, NAPSA, ATP1B1, RILPL2, SLC22A4, RAP2A, RPS6KA4, CELF2, CSGALNACT1, STK32B, HM13, LAMP1, MADD, SLC2A8, RUNX3, TSEN2, TMTC1, SLC66A2, SNX21, USP39, HIBADH, ASB1, PGPEP1, STOML1, RASSF4, GGPS1, DENND4C, SLC35E3, CHMP4A, EDEM2, SERPINB1, PIAS4, BID, MRFAP1L1, CYB5R2, SAYSD1, ASCL2, FERRY3, GPRC5C, GLRX, RAB18, MSI2, SLC2A14, TYMP, SLC22A15, FIG4, PIGF, CREBRF, SOX15, PHF11, NCAPD3, MAPK14, RNASE3, ZNF362, VRK2, FAN1, PSMD2, HNRNPH1, LRPPRC, TMED5, SRPRB, GNA13, GADD45G, CAPZB, CCR2, ST6GAL1, CALHM2, VCL, TGFBRAP1, HNMT, YBEY, SMYD3, PISD, OPTN, PEBP1, BET1L, TCIRG1, SUOX, DRAM2, PTPA, NRP1, COG4, NDRG1, CYFIP2, C9orf72, PCCB, PIK3CB, LILRA2, OPA3, NRG1, CHMP6, PSMD3, HSD17B11, GNAI3, KCNMB1, DCLRE1B, QKI, MAT2A, GATAD2B, ADO, RDH13, ZCRB1, TPP2

Column: 41467_2025_55900_MOESM20_ESM.xlsx-Suppl_Fig_7B-TF
Genes (50): IKZF1, JUN, ATF3, STAT3, JUND, CEBPB, IRF1, PBX3, STAT2, CTCF, ELK1, SP1, NR2F2, TBP, TCF7L2, ZBTB7A, MYC, STAT5A, ELF1, ZNF217, FOS, NFIC, BHLHE40, MXI1, SPI1, MYBL2, TCF12, MAX, RXRA, SRF, ZBTB33, TEAD4, FOXA1, MEF2A, MAZ, ARID3A, PAX5, ATF1, USF1, BACH1, STAT1, ZNF143, ETS1, JUNB, FOXM1, FOSL2, IRF4, ZEB1, USF2, NFYB
